Gene lists read by software from the paper's tables and supplementary files (Rummagene). Names were converted to human gene symbols, whatever the organism studied; row order is not kept.

Genes (6): AKT2, FOXO1, FOXO3, FOXO4, PTEN, PTPN1
Column: main.nxml--Protein
Caption: in the Cys1245Ala mutant, and completely inhibited in the Cys1308Ala mutant [68] (Fig. 3a, **Table 1**)  Examples of redox-regulated components involved in mediating insulin signallingInsulin receptorPTENPTP1BAKT2FOXO1FOXO3FOXO4

Paper: PMC8113030
